Paper: PMC10776659
Gene lists read by software from the paper's tables and supplementary files (Rummagene). Names were converted to human gene symbols, whatever the organism studied; row order is not kept.

Column: main.nxml--Platelet-derived_factors_in_TME
Caption: chemokine ligand 17 (CCL17), C-X-C motif chemokine ligand (CXCL) 1, and CXCL5 (Fig. 2) (**Table 1**)  Specific engagement of CEP-produced factors in cancer progressionVEGFCXCL5CXCL7TGFβEGFPDGFBBCXCL4CCL5IL-1βP-selectinIL-8CXCL12
Genes (8): EGF SELP PF4 CCL5 VEGFA CXCL5 PPBP CXCL12
